Paper: PMC7813815
Source: Rummagene, which extracts columns of genes from supplementary tables. Genes are given as human symbols even where the study used another organism, and not in the table's order.

Column: Table_2.docx-0-SYMBOL
Caption: profile of 21 tumor samples from TCGA database. We identified 57 reproducible genes ( **Table S2**)  Click here for additional data file
Genes (47): ABCB9 SH2D7 TAB3 WDR13 EPPK1 ZNF557 MIER2 NLGN2 TMEM143 PEMT ANAPC2 MAX MSI1 GBP5 SYNJ2 PRPF8 IL18BP ZNF517 CDH17 SPPL2A WNK1 ZZEF1 BCAS4 WFDC1 ACTN4 PPP1R16B BCAR3 MOV10 ATF5 RIN2 SMIM32 TRAPPC9 PDE4B ATG16L2 SCARB1 ZNF143 EPB41L4A NCOR2 SPATA3 SPINK4 PRKCH SIGLEC15 EIF4EBP1 ASPG FNBP1 SPIRE1 AGAP1
